Source: Rummagene, which extracts columns of genes from supplementary tables. Genes are given as human symbols even where the study used another organism, and not in the table's order.

Genes (100): H2AJ, H2BC15, PAF1, PPAN-P2RY11, ZRANB2, ELOB, YBX1, ANKS3, RSL1D1, WDR5, DDX21, SNRNP200, HTRA2, RPLP1, RPL27A, H2BC21, USP11, NKTR, NPM1, DHX15, HNRNPR, XRCC6, RPL24, SRP72, SYNCRIP, MRPS9, PRPF8, ITCH, RPL28, MRPS35, SMAD7, SKIC8, RPL35, RPS12, SSRP1, PABPC4, RPS23, SSB, NPM3, SUPT16H, CSNK2A1, RRP15, SET, RPL27, MRPS18B, SKIC3, RPS29, ILF2, RPL18A, RPL4, RPL5, RPL6, DCAF1, DHX57, PRPF4, HADHB, ELOA, LYAR, RPL22, XRCC5, BYSL, CTR9, HNRNPAB, ILF3, SETSIP, IGF2BP1, HNRNPD, WWP2, CENPB, CDC73, PABPC1, H1-3, RPL14, SART3, SERBP1, CPSF6, GPC4, RPL32, CSNK2A2, RPS6, H1-2, MRPS27, NUDT21, DAP3, RPS9, MTR, PRPF19, UBE2O, RPL3, CSNK2B, WWP1, RPL31, RPL23A, AP3B1, RPL34, RPL10, RPL10A, RPL26, LEO1, IWS1
Column: supplemental_tables_mjz057.xlsx-Table_S1_SMAD7_interactors-Table_S1_SMAD7_interactors
Caption: spectrometry(MS)-based proteomics and identified VprBP, as a novel candidate Smad7 binding protein (Figure 1B; **Supplementary Table S1**)  Click here for additional data file

Paper: PMC7109606
